Gene lists read by software from the paper's tables and supplementary files (Rummagene). Names were converted to human gene symbols, whatever the organism studied; row order is not kept.

Genes (10): ABCC4 CTNNB1 EZH2 GBX2 HOXA1 JAK2 JPT1 KMT5C PTK2 SPAG5
Column: pharmaceutics-15-01249.nxml--miRNA_Target
Caption: All the works presented in this section are summarized in **Table 3**  circRNAs involvement in hepatocellular carcinomaATG19L1GBX2EZH2Not indicatedMRP4SPAG5JAK2PTK2VEcadherin/NotchKMT5CHN1CTNNB1DNMT3aHOXA1

Paper: PMC10145575
